Paper: PMC6138910
Gene lists read by software from the paper's tables and supplementary files (Rummagene). Names were converted to human gene symbols, whatever the organism studied; row order is not kept.

Column: 13073_2018_579_MOESM4_ESM.xls-pathway_list_txt-GENE
Caption: was low for both DDR genes and cancer-relevant gene sets (Fig. 1, Additional file **4**)  Table S3. Gene-level frequency of mono- and bi-allelic germline alterations. (XLS 44 kb)
Genes (376): ABCB11, ABL1, ABRAXAS1, ACVR1B, AKT1, ALK, ALKBH1, ALKBH2, ALKBH3, AMER1, APC, APEX1, APEX2, APLF, APTX, AR, ARID1A, ARID1B, ARID2, ASXL1, ATM, ATRX, AXIN1, AXIN2, B2M, BABAM2, BAP1, BARD1, BCL2, BCOR, BLM, BMPR1A, BRAF, BRCA1, BRCA2, BRIP1, BUB1B, CARD11, CASP8, CBL, CDC73, CDH1, CDK4, CDK7, CDKN1B, CDKN2A, CEBPA, CETN2, CHEK2, CIC, COL7A1, CREBBP, CRLF2, CSF1R, CTNNB1, CUL3, CUL4A, CUL5, CYLD, DAXX, DCLRE1C, DDB1, DDB2, DICER1, DIS3L2, DKC1, DNA2, DNMT1, DNMT3A, DNTT, DOCK8, EGFR, EID3, ELANE, ELOA, ELOB, ELOC, EME1, EME2, EP300, ERBB2, ERCC1, ERCC2, ERCC3, ERCC4, ERCC5, ERCC6, ERCC8, EXO1, EXT1, EXT2, EZH2, FAAP100, FAAP24, FAH, FAN1, FANCA, FANCB, FANCC, FANCD2, FANCE, FANCF, FANCG, FANCI, FANCL, FANCM, FAS, FBXW7, FEN1, FGFR2, FGFR3, FH, FLCN, FLT3, FOXL2, FUBP1, GADD45A, GADD45G, GATA1, GATA2, GATA3, GBA1, GEN1, GJB2, GNA11, GNAQ, GNAS, GPC3, GTF2H1, GTF2H2, GTF2H3, GTF2H4, GTF2H5, H2AX, H3-3A, H3C2, HELQ, HES1, HFE, HFM1, HLTF, HMBS, HMGB1, HMGB2, HNF1A, HRAS, HUS1, IDH1, IDH2, ITK, JAK1, JAK2, JAK3, KAT5, KDM5C, KDM6A, KIT, KLF4, KMT2C, KRAS, LIG1, LIG3, LIG4, MAD2L2, MAP2K1, MAP3K1, MAX, MBD4, MDC1, MED12, MEN1, MET, MGMT, MLH1, MLH3, MNAT1, MPG, MPL, MRE11, MSH2, MSH3, MSH4, MSH5, MSH6, MTAP, MUS81, MUTYH, MYD88, NBN, NCOR1, NEIL1, NEIL2, NEIL3, NF1, NF2, NFATC2IP, NFE2L2, NHEJ1, NOTCH1, NOTCH2, NPM1, NRAS, NSMCE1, NSMCE2, NSMCE3, NSMCE4A, NTHL1, OGG1, PALB2, PARG, PARP1, PARP2, PARP3, PARP4, PAX5, PAXIP1, PBRM1, PCNA, PDGFRA, PHF6, PHOX2B, PIK3CA, PIK3R1, PMS1, PMS2, PNKP, POLB, POLD1, POLD2, POLD3, POLD4, POLE, POLE2, POLE3, POLE4, POLH, POLI, POLK, POLL, POLM, POLN, POLQ, POLR2A, POLR2B, POLR2C, POLR2D, POLR2E, POLR2F, POLR2G, POLR2H, POLR2I, POLR2J, POLR2K, POLR2L, PPP2R1A, PPP4C, PPP4R1, PPP4R2, PPP4R4, PRDM1, PRKAR1A, PRKDC, PRSS1, PTCH1, PTEN, PTPN11, RAD18, RAD23A, RAD23B, RAD50, RAD51, RAD51B, RAD51C, RAD51D, RAD52, RAD54B, RAD54L, RB1, RBX1, RDM1, RECQL, RECQL4, RECQL5, RET, REV1, REV3L, RFC1, RFC2, RFC3, RFC4, RFC5, RHBDF2, RMI2, RNF168, RNF43, RNF8, RPA1, RPA2, RPA3, RPA4, RUNX1, SBDS, SDHA, SDHAF2, SDHB, SDHC, SDHD, SERPINA1, SETBP1, SETD2, SF3B1, SH2D1A, SHPRH, SLC25A13, SLX1A, SLX4, SMAD2, SMAD4, SMARCA4, SMARCB1, SMARCE1, SMC5, SMC6, SMO, SMUG1, SOCS1, SOS1, SOX9, SPO11, SPOP, SRSF2, SRY, STAG2, STAT3, STK11, SUFU, TDG, TDP1, TELO2, TERT, TET2, TGFBR1, TMEM127, TNFAIP3, TOP3B, TP53, TP53BP1, TRAF7, TSC1, TSC2, TSHR, U2AF1, UBE2A, UBE2B, UBE2N, UBE2T, UBE2V2, UIMC1, UNG, UROD, USP1, UVSSA, VHL, WAS, WDR48, WRN, WT1, XAB2, XPA, XPC, XRCC1, XRCC2, XRCC3, XRCC4, XRCC5, XRCC6

Column: 13073_2018_579_MOESM6_ESM.xls-IARC_TP53_txt-GENE
Caption: alterations and somatic mutational signature 3 (Additional file 1: Figure S13 and Additional file **6**)  Table S16. BRCA1/2 LOH calls using different LOH calling approaches. (XLS 51 kb)
Genes (85): ABCB11, ALK, AR, ATM, BAP1, BARD1, BLM, BRCA1, BRCA2, BRIP1, BUB1B, CDH1, CDKN1B, CDKN2A, CHEK2, COL7A1, DKC1, DNMT3A, ERCC2, ERCC3, ERCC4, ERCC6, EXO1, FANCA, FANCC, FANCD2, FANCE, FANCF, FANCG, FANCI, FANCL, FH, FLCN, FLT3, GTF2H5, KIT, LIG1, LIG4, MAX, MET, MLH1, MLH3, MSH2, MSH3, MSH4, MSH5, MSH6, MUTYH, MYD88, NBN, NF1, NTHL1, OGG1, PALB2, PIK3CA, PMS1, PMS2, POLD1, POLD2, POLK, PTCH1, PTEN, PTPN11, RAD50, RAD51, RAD51C, RAD51D, RAD54B, RAD54L, RB1, RET, RFC1, RFC3, RFC4, RFC5, RPA1, RPA2, SDHA, SDHB, SDHD, SMO, TP53, U2AF1, UVSSA, VHL
